Paper: PMC4116514 (part 2 of 10)
Source: Rummagene, which extracts columns of genes from supplementary tables. Genes are given as human symbols even where the study used another organism, and not in the table's order.

Column: oncotarget-05-3697-s001.xlsx-KSIN-Substrate_NCBI_Gene_symbol
Caption: Biotechnology Information (NCBI) [14] databases, 538 genes had official gene symbols and Entrez IDs (**Supplementary Table S1**)
Genes (2174): AARS2, AATF, ABCA1, ABCB1, ABCC1, ABCF1, ABCG2, ABI1, ABI2, ABL1, ABL2, ACACA, ACACB, ACAP1, ACAP2, ACE, ACIN1, ACO1, ACP1, ACTL6B, ACTN1, ADAM15, ADAM17, ADAP1, ADCY3, ADD1, ADD2, ADD3, ADI1, ADRB1, ADRB2, AFAP1, AFAP1L2, AFDN, AGAP2, AGGF1, AGO2, AGTR1, AHR, AICDA, AIMP1, AIP, AIRE, AK2, AKAP10, AKAP13, AKAP8, AKAP9, AKIRIN2, AKT1, AKT1S1, AKT2, AKT3, ALDH5A1, ALK, ALOX5, ALYREF, AMOT, AMPH, ANAPC1, ANAPC4, ANAPC7, ANKLE2, ANKRD1, ANKRD17, ANKRD2, ANKRD28, ANKS1A, ANP32A, ANP32B, ANXA1, ANXA11, ANXA2, ANXA6, AP2B1, AP2M1, APBB1, APC, APLF, APLP2, APOBEC3G, APOE, APP, APPL1, APTX, AQP1, AQP2, AQP4, AQP5, AQP9, AR, ARAF, ARAP1, ARFGAP2, ARFGEF1, ARFIP1, ARFIP2, ARHGAP19, ARHGAP20, ARHGAP22, ARHGAP24, ARHGAP33, ARHGAP35, ARHGAP5, ARHGDIA, ARHGDIB, ARHGEF1, ARHGEF2, ARHGEF4, ARID1A, ARID3A, ARID4A, ARIH2, ARNT, ARPC1B, ARPC5, ARRB1, ARRB2, ARRDC4, ASAP2, ASAP3, ASCC1, ASCC3, ASF1A, ASF1B, ASIC1, ATF1, ATF2, ATF4, ATF6, ATF7, ATM, ATN1, ATP1A1, ATP2A2, ATP2B4, ATP5MF, ATR, ATRIP, ATXN1, ATXN10, ATXN2L, ATXN3, AURKA, AURKB, AVEN, AVPR2, AXIN1, AXL, BACC1, BACE1, BACH2, BAD, BAG2, BAG3, BAG6, BAIAP2, BANF1, BARD1, BARX1, BAX, BAZ1B, BAZ2A, BBC3, BCAM, BCAR1, BCL10, BCL11A, BCL2, BCL2L1, BCL2L11, BCL2L12, BCL3, BCL6, BCLAF1, BCR, BDKRB2, BECN1, BEST1, BFAR, BIK, BIRC5, BLM, BLNK, BLVRA, BMAL1, BMF, BMI1, BMX, BNC1, BOD1L1, BORA, BPNT1, BRAF, BRCA1, BRCA2, BRD2, BRD9, BRSK1, BRSK2, BTG1, BTK, BUB1, BUB1B, BUB3, C1R, C1orf198, C5AR1, C9orf40, CA5B, CA9, CABLES1, CABYR, CACNA1C, CACNA1H, CACNB2, CAD, CALD1, CALM1, CALU, CAMK1, CAMK1D, CAMK2A, CAMK4, CAMKK1, CAMKK2, CAMSAP1, CANX, CAPN2, CAPZA1, CARD11, CARD9, CARHSP1, CASP2, CASP3, CASP6, CASP8, CASP9, CASQ2, CASR, CAT, CAV1, CAV2, CBFA2T3, CBL, CBLB, CBLC, CBX1, CBX3, CBX4, CBY1, CC2D1A, CCAR2, CCDC40, CCDC50, CCDC6, CCDC82, CCDC88A, CCM2, CCNA2, CCNB1, CCND1, CCND2, CCND3, CCNE1, CCNH, CCNL2, CCNQ, CCR2, CCR5, CCT2, CD19, CD226, CD247, CD28, CD300LB, CD300LF, CD33, CD3E, CD3G, CD4, CD44, CD46, CD5, CD79A, CD79B, CD99L2, CDC16, CDC20, CDC23, CDC25A, CDC25B, CDC25C, CDC27, CDC34, CDC37, CDC42, CDC5L, CDC6, CDC7, CDCA5, CDCA7, CDCA7L, CDCA8, CDCP1, CDH1, CDH2, CDH5, CDK1, CDK11B, CDK16, CDK2, CDK2AP1, CDK4, CDK5, CDK5R1, CDK6, CDK7, CDK9, CDKL3, CDKN1A, CDKN1B, CDKN2A, CDKN2D, CDT1, CDX2, CEBPA, CEBPB, CELF1, CENPA, CENPE, CENPF, CENPU, CEP250, CEP43, CEP55, CERK, CERT1, CETN2, CFL1, CFL2, CFLAR, CFTR, CHAF1B, CHAT, CHD4, CHD7, CHEK1, CHEK2, CHGB, CHMP3, CHN2, CHRM2, CHRNA7, CHTF18, CHUK, CIAO1, CIC, CIITA, CILK1, CITED1, CKAP2, CKM, CLASP2, CLASRP, CLCN3, CLDN3, CLDN4, CLDN7, CLIC1, CLIC5, CLIP1, CLK1, CLK2, CLK3, CLOCK, CLSPN, CLTB, CLTC, CNN2, CNN3, CNOT12, CNOT2, CNOT6, CNTROB, COL17A1, COP1, COPS6, CORO1B, CORO1C, CORO7, CPAP, CPSF3, CRAT, CREB1, CREBBP, CRHR1, CRIP2, CRK, CRKL, CRMP1, CRTC2, CRY1, CRYAB, CSAG2, CSDC2, CSDE1, CSF2RB, CSK, CSNK1A1, CSNK1E, CSNK1G2, CSNK2A1, CSNK2A2, CSNK2B, CSRP1, CSRP3, CSTF2T, CTBP1, CTDP1, CTLA4, CTNNA1, CTNNB1, CTNND1, CTPS1, CTPS2, CTTN, CTTNBP2NL, CUEDC2, CUL5, CUX1, CXCR4, CXXC1, CYBA, CYLD, CYP17A1, CYP19A1, CYP3A4, CYTH2, DAB2, DAB2IP, DACT1, DAP, DAP3, DAPK1, DAPK2, DAPK3, DAPP1, DAXX, DAZAP1, DBF4, DBNL, DCK, DCLRE1B, DCLRE1C, DCP1A, DCTN1, DCX, DDB1, DDI2, DDIT3, DDR1, DDR2, DDX19B, DDX20, DDX25, DDX39A, DDX3X, DDX4, DDX5, DDX6, DEPTOR, DES, DGCR8, DGKA, DGKD, DHX32, DHX38, DIAPH2, DIAPH3, DLC1, DLG1, DLG2, DLG4, DLGAP5, DMAP1, DMTN, DNAJB2, DNAJC5, DNM1, DNM1L, DNM2, DNMT1, DNMT3A, DOCK7, DOK1, DPF2, DPYSL2, DPYSL3, DRG1, DROSHA, DSN1, DSP, DSTN, DTL, DTNB, DTX1, DUOX1, DUSP1, DUSP16, DUSP3, DUSP5, DUSP6, DUT, DVL2, DYNLL1, DYRK2, E2F1, E2F3, EBF4, ECE1, ECSIT, ECT2, EDC3, EDF1, EEA1, EEF1A1, EEF1D, EEF2, EEF2K, EFHD2, EGFR, EGLN2, EIF2A, EIF2AK2, EIF2B1, EIF2B5, EIF2S1, EIF2S2, EIF2S3, EIF3F, EIF4A2, EIF4A3, EIF4B, EIF4E, EIF4EBP1, EIF4ENIF1, EIF4G1, EIF4G3, EIF4H, EIF5, EIF6, ELAVL1, ELF3, ELF4, ELK1, ELL, ELL3, ELMO1, EMD, EML3, ENG, ENO1, ENOX2, EP300, EP400, EPAS1, EPB41, EPB41L3, EPHA2, EPHA3, EPHB3, EPOR, EPRS1, ERAL1, ERBB2, ERCC3, ERCC6, ERCC6L, ERF, ESPL1, ESR1, ESR2, ETF1, ETS1, ETS2, ETV1, ETV5, ETV6, EVX1, EWSR1, EXOC7, EXOSC3, EXOSC5, EXOSC7, EXOSC9, EYA2, EYA3, EZH1, EZH2, EZR, F11R, F3, F5, FAAP24, FABP4, FADD, FAF1, FAM110A, FAM110D, FAM168B, FANCA, FANCD2, FANCE, FANCI, FARS2, FARSA, FBL, FBP1, FBXO3, FBXO31, FBXO4, FBXO43, FBXO5, FBXW7, FCGR2A, FCGR2B, FCGR2C, FCRL3, FEV, FGA, FGF2, FGFR1, FGR, FHIT, FHL1, FHL2, FHOD1, FIP1L1, FLI1, FLII, FLNA, FLNC, FLOT1, FLOT2, FLT1, FLT4, FMR1, FOS, FOSB, FOSL1, FOXA2, FOXC1, FOXF1, FOXG1, FOXK2, FOXL2, FOXM1, FOXN2, FOXN3, FOXO1, FOXO3, FOXO4, FPR1, FRAT1, FRK, FSCN1, FUBP1, FURIN, FUS, FXR1, FXYD1, FYB1, FYN, FZR1, G3BP1, G6PD, GAB1, GAB2, GABPA, GAD1, GADD45A, GADD45GIP1, GAPDH, GAS7, GATA1, GATA2, GATA3, GATA4, GATA6, GATAD2A, GBF1, GCM1, GCNA, GCSAM, GDI2, GEM, GEMIN2, GEMIN7, GFAP, GFPT1, GGA1, GHR, GHRL, GIGYF2, GINS2, GIT1, GIT2, GJA1, GLI1, GLI3, GLO1, GLRB, GMEB1, GMFB, GMNN, GMPS, GNA12, GNA13, GNAI2, GNAZ, GORASP2, GPBP1, GPBP1L1, GPD1L, GPI, GPM6A, GPS1, GPSM2, GPX1, GRB10, GRB2, GRB7, GRHL1, GRIA1, GRIN1, GRIN2A, GRIN2B, GRK1, GRK2, GRK5, GRK7, GSK3A, GSK3B, GSN, GSTA4, GSTP1, GTF2A1, GTF2B, GTF2E1, GTF2F1, GTF2I, GTF2IRD2, GTF3C3, GTSE1, GUCY1B1, GYS1, H1-1, H1-2, H1-4, H1-5, H2AC13, H2AX, H2BC3, H3-3A, H3C1, HABP4, HADHB, HAS2, HAVCR2, HBP1, HCLS1, HCN4, HCRTR1, HDAC1, HDAC2, HDAC3, HDAC4, HDAC5, HDAC6, HDAC7, HDAC8, HDAC9, HDLBP, HES1, HES6, HHEX, HIF1A, HIRA, HIRIP3, HJURP, HLA-A, HLA-B, HLCS, HMG20B, HMGA1, HMGN1, HMGN3, HMGN5, HMOX1, HNF1A, HNF4A, HNRNPA1, HNRNPC, HNRNPD, HNRNPH1, HNRNPH2, HNRNPH3, HNRNPK, HNRNPL, HNRNPU, HNRNPUL1, HOXB7, HPCA, HRH1, HSD17B10, HSF1, HSFX1, HSFY1, HSP90AA1, HSP90AB1, HSPA1L, HSPA2, HSPA8, HSPA9, HSPB1, HSPB6, HSPB8, HTRA2, HTT, HUWE1, HVCN1, IBTK, ICAM3, ID1, ID2, ID3, ID4, IER3, IFI16, IFI27, IFNAR1, IGF2R, IGFBP3, IKBKB, IKBKG, IKZF1, IL10RA, IL16, IL2RA, IL2RB, IL6ST, ILF3, ILK, ILRUN, IMPDH2, INCA1, INCENP, ING1, INO80E, INSR, IP6K2, IQGAP1, IRAK1, IREB2, IRF3, IRF5, IRF7, IRS1, ITCH, ITGA4, ITGB1, ITGB1BP1, ITGB2, ITGB3, ITGB3BP, ITGB4, ITGB5, ITGB7, ITK, ITPKA, ITPR1, JADE1, JAK1, JAK2, JDP2, JUN, JUNB, JUND, JUP, KARS1, KAT5, KAT7, KATNA1, KCNA3, KCNA4, KCNA5, KCNAB2, KCNB1, KCNC4, KCND2, KCNE3, KCNH2, KCNIP1, KCNIP2, KCNIP3, KCNIP4, KCNJ1, KCNJ13, KCNJ2, KCNJ3, KCNJ4, KCNK3, KCNK9, KCNMA1, KCNN2, KCNQ1, KDELR1, KDM2A, KDM4C, KDM5D, KDR, KHDRBS1, KHDRBS2, KHSRP, KIF22, KIF23, KIF2C, KIR3DL1, KIT, KIZ, KLC1, KLC2, KLF5, KLHL25, KMT2A, KMT2B, KNL1, KPNA2, KRAS, KRT18, KRT19, KRT20, KRT8, KSR1, L1CAM, LARP1, LARP6, LAS1L, LASP1, LAT, LAT2, LATS1, LATS2, LCK, LCP1, LCP2, LDHA, LDOC1, LEF1, LGALS3, LIFR, LIG1, LIG3, LIG4, LIMA1, LIMK1, LIMK2, LIPE, LMNB1, LMNB2, LMTK2, LRCH3, LRP1, LRP6, LRRC4C, LRRFIP1, LRRK1, LRWD1, LSP1, LSR, LTB4R, LTB4R2, LUC7L2, LUZP1, LY96, LYL1, LYN, LYPLAL1, LZTFL1, LZTS1, MACF1, MAD1L1, MAF1, MAFA, MAGEA11, MAGEA12, MAGEA2B, MAGEA6, MAGEA9, MAGEB6, MAGED1, MAOA, MAP1LC3A, MAP2, MAP2K1, MAP2K2, MAP2K3, MAP2K4, MAP2K6, MAP2K7, MAP3K1, MAP3K11, MAP3K14, MAP3K5, MAP3K7CL, MAP3K8, MAP4K1, MAP4K2, MAP4K5, MAP9, MAPK1, MAPK10, MAPK12, MAPK14, MAPK3, MAPK6, MAPK7, MAPK8, MAPK8IP1, MAPK8IP3, MAPK9, MAPKAP1, MAPKAPK2, MAPKAPK3, MAPKAPK5, MAPRE3, MAPT, MARCKS, MARCKSL1, MARK1, MARK2, MARK3, MARK4, MATR3, MAX, MAZ, MBD3, MBD4, MBNL1, MBNL3, MBP, MC4R, MCL1, MCM2, MCM3, MCM4, MCM5, MCM7, MCOLN1, MCTS1, MDC1, MDFI, MDM2, MDM4, MED1, MED28, MEF2A, MEF2C, MEF2D, MELK, MEN1, MEOX1, MET, METTL1, METTL3, MFN1, MFN2, MICALL1, MIEF1, MIS18BP1, MISP, MITF, MKI67, MKNK1, MLF2, MLX, MME, MMP14, MMP2, MOB1A, MOB1B, MOK, MORF4L1, MPZL1, MRE11, MRPL18, MRPS18B, MRTFA, MSANTD2, MSN, MST1R, MSX2, MTA1, MTA2, MTCP1, MTF2, MTHFD1L, MUC1, MXD1, MYB, MYBBP1A, MYBL1, MYBL2, MYBPC3, MYC, MYCL, MYCN, MYEF2, MYF5, MYF6, MYH10, MYH2, MYH9, MYL12B, MYL9, MYLK, MYOD1, MYOM2, MYRF, NAA16, NABP1, NABP2, NACA, NACC2, NANOS1, NAP1L1, NASP, NBN, NCALD, NCAPG, NCAPH, NCBP1, NCBP2, NCF1, NCF2, NCF4, NCK1, NCOA1, NCOA2, NCOA3, NCOA4, NCOA6, NCOR1, NCOR2, NCSTN, NDC80, NDE1, NDEL1, NDFIP2, NDRG1, NDRG2, NDUFA13, NDUFB2, NDUFB4, NDUFS4, NEDD1, NEDD4L, NEFH, NEFL, NEIL2, NEK11, NEK2, NEK3, NEK6, NEK7, NELFA, NELFB, NEUROD1, NEUROD4, NF2, NFAT5, NFATC1, NFATC3, NFATC4, NFKB1, NFKB2, NFKBIA, NFKBIB, NGFR, NHEJ1, NHERF1, NIBAN1, NIFK, NINL, NIPBL, NKX3-1, NLK, NMI, NMNAT1, NMRAL1, NMT1, NNT, NOB1, NOC2L, NOC4L, NOL7, NOS2, NOS3, NOSIP, NOX5, NOXA1, NPAT, NPHP1, NPHS1, NPM1, NPR1, NR0B2, NR1D1, NR1H3, NR1H4, NR1I2, NR1I3, NR2F6, NR3C1, NR4A1, NR5A1, NR5A2, NRBP1, NREP, NRIP2, NRXN1, NSD2, NSF, NSUN2, NUAK1, NUAK2, NUCKS1, NUCLEOLIN, NUDC, NUDT3, NUDT4, NUFIP2, NUMA1, NUMB, NUP107, NUP133, NUP153, NUP214, NUP35, NUP50, NUP62, NUP98, NUSAP1, NXF3, OAS1, OCLN, OLIG3, ONECUT1, OPRD1, OPRM1, OPTN, ORAI1, ORC1, ORC2, ORC4, OSBP, OTUD7B, OXSR1, PA2G4, PABIR1, PACS1, PAGE4, PAH, PAICS, PAK1, PAK2, PAK6, PALLD, PARD3, PARK7, PARN, PARP1, PARP10, PATL1, PAX3, PAXBP1, PBRM1, PBX2, PCBD1, PCBP1, PCBP2, PCBP3, PCGF6, PCM1, PCNA, PCNT, PDC, PDCD10, PDCD2, PDCD4, PDCD5, PDCL, PDE10A, PDE11A, PDE3A, PDE3B, PDE4A, PDE4B, PDE4C, PDE4D, PDE5A, PDE6G, PDGFRA, PDGFRB, PDHA1, PDHA2, PDIA6, PDK1, PDK2, PDLIM5, PDPK1, PDS5A, PDS5B, PDX1, PEA15, PEBP1, PECAM1, PELI1, PELI2, PELP1, PER1, PER2, PER3, PFDN5, PFKFB2, PFKFB3, PFN1, PGAM1, PGM1, PGR, PHAX, PHB1, PHB2, PHF14, PHF20, PHF6, PHLDA1, PHLDA2, PHLPP1, PHOX2A, PI4KB, PIAS1, PIK3AP1, PIK3C3, PIK3R1, PIK3R3, PIKFYVE, PIM1, PIN1, PIN4, PINX1, PIP4K2A, PIP4K2B, PIP5K1B, PIP5K1C, PIR, PITPNA, PITPNM1, PITX1, PJA2, PKD1, PKD2, PKM, PKMYT1, PKN1, PKN2, PKNOX1, PLA2G4A, PLAGL2, PLAU, PLCB1, PLCB3, PLCD4, PLCG1, PLCG2, PLD1, PLD2, PLEK, PLEKHA4, PLEKHG6, PLG, PLK1, PLN, PLSCR1, PLSCR3, PLXNB1, PMAIP1, PMF1, PML, PNCK, PNMA1, POGZ, POLD3, POLD4, POLDIP3, POLH, POLK, POLL, POLR1C, POLR2A, POLR3D, POLR3K, POP7, POU2F1, POU3F2, POU5F1, POU6F1, PPARA, PPARG, PPARGC1A, PPIE, PPP1CA, PPP1CC, PPP1R12A, PPP1R12B, PPP1R12C, PPP1R13L, PPP1R14A, PPP1R14B, PPP1R14C, PPP1R14D, PPP1R1A, PPP1R1B, PPP1R1C, PPP1R2, PPP1R35, PPP1R3A, PPP1R3C, PPP1R8, PPP1R9A, PPP2CA, PPP2R1A, PPP2R1B, PPP2R5A, PPP2R5C, PPP2R5D, PPP5C, PQBP1, PRC1, PRDM1, PRDM10, PRDX1, PRDX5, PRDX6, PRH1, PRH2, PRIM2, PRKAA1, PRKAA2, PRKAB1, PRKACA, PRKACB, PRKAG3, PRKAR1A, PRKAR2B, PRKCA, PRKCB, PRKCD, PRKCE, PRKCQ, PRKCZ, PRKD1, PRKD2, PRKD3, PRKDC, PRKG1, PRKN, PRMT1, PRMT5, PRMT6, PRMT8, PRNP, PROM1, PRPF3, PRPF31, PRPF8, PRRC2A, PSEN1, PSEN2, PSIP1, PSMA6, PSMA7, PSMA8, PSMC2, PSMC3, PSMC5, PSPC1, PTBP1, PTEN, PTGES3, PTGIR, PTHLH, PTK2, PTK2B, PTPN1, PTPN11, PTPN12, PTPN2, PTPN22, PTPN3, PTPN6, PTPN7, PTPRA, PTPRC, PTPRT, PTRH2, PTS, PUM1, PXN, PYCR1, PYCR2, PYGB, QDPR, QKI, QTRT1, R3HDM2, RAB11A, RAB11FIP2, RAB14, RAB5A, RAB5B, RAB5C, RABEP1, RAC1, RACGAP1, RACK1, RAD1, RAD17, RAD18, RAD23B, RAD51, RAD52, RAD9A, RAF1, RAG2, RALA, RALB, RALBP1, RALY, RAN, RANBP3, RANGAP1, RAP1A, RAP1B, RAP1GAP, RAP1GAP2, RAPGEF1, RAPGEF2, RARA, RARG, RASGRF1, RASGRP1, RASGRP3, RASSF1, RB1, RBBP5, RBBP8, RBBP9, RBFOX2, RBL1, RBL2, RBM10, RBM12, RBM17, RBM19, RBM27, RBM38, RBM4, RBM42, RBM46, RBM8A, RBPMS, RBSN, RCAN1, RCC1, RCHY1, RCSD1, RDX, REL, RELA, RELB, RELL2, RET, REV3L, RFC5, RFWD3, RGCC, RGS10, RGS13, RGS14, RGS16, RGS19, RGS2, RGS7, RHBG, RHOA, RHOB, RHOT1, RHOU, RICTOR, RIF1, RIGI, RIN1, RIPK3, RMI1, RNASEH2C, RND3, RNF11, RNF14, RNF20, RNF4, RNF40, RNF7, RNH1, RNPS1, ROBO1, RORA, RPA1, RPA2, RPA4, RPL11, RPL12, RPL13A, RPLP2, RPRD1B, RPS10, RPS19, RPS20, RPS27, RPS27L, RPS3, RPS6, RPS6KA1, RPS6KA2, RPS6KA3, RPS6KA4, RPS6KA5, RPS6KB1, RPS6KB2, RPTOR, RRAD, RRAGC, RRAS, RRM2, RRM2B, RRN3, RSBN1, RTN4, RUFY1, RUNX1, RUNX1T1, RUNX2, RUNX3, RUVBL1, RUVBL2, RXRA, RXRG, RYR2, S100A11, S100A9, S1PR1, SAFB2, SAMHD1, SART3, SAT1, SAV1, SCML2, SCN5A, SCP2, SDC2, SEC14L2, SERBP1, SERPINF1, SET, SETDB1, SF1, SF3B1, SF3B2, SF3B4, SFMBT1, SFN, SFPQ, SGK1, SGK2, SGK3, SGO1, SH2B1, SH2B3, SH2D2A, SH3BP2, SH3GL1, SH3GL2, SH3GLB1, SH3PXD2B, SH3RF1, SHC1, SHC3, SHOX, SIAH1, SIAH2, SIGLEC10, SIK1, SIK2, SIK3, SIRT1, SIRT2, SIVA1, SKAP1, SKI, SKP2, SLAIN2, SLAMF1, SLBP, SLC12A1, SLC12A2, SLC12A3, SLC12A6, SLC25A4, SLC2A4, SLC3A2, SLC4A1, SLC4A1AP, SLC4A4, SLC6A2, SLC6A4, SLC9A1, SLC9A5, SLITRK1, SLN, SLX4, SMAD1, SMAD2, SMAD3, SMAD4, SMAD6, SMAD7, SMAD9, SMARCA4, SMARCAD1, SMARCAL1, SMARCB1, SMARCC2, SMARCE1, SMC1A, SMC3, SMNDC1, SMPD1, SMPX, SMUG1, SMYD2, SNAI1, SNAI2, SNAP23, SNAP25, SNAPIN, SNCA, SNCAIP, SNCB, SND1, SNF8, SNIP1, SNRK, SNRNP70, SNRPB, SNRPE, SNTA1, SNUPN, SNW1, SOCS3, SOD1, SORBS3, SORL1, SOS1, SOX10, SOX2, SOX9, SP1, SP100, SP140L, SP3, SPAG5, SPAG7, SPAG9, SPDL1, SPEG, SPEN, SPHK1, SPHK2, SPIB, SPN, SPR, SPRY2, SPTAN1, SPTBN1, SQSTM1, SRA1, SRC, SREBF1, SREBF2, SREK1, SRF, SRPK1, SRPK2, SRRM1, SRRM2, SRRM3, SRRT, SRSF1, SRSF10, SRSF11, SRSF2, SRSF4, SRSF6, SRSF9, SRXN1, SSB, SSBP3, SSBP4, SSH1, SSRP1, SSTR2, SSX2, STAP2, STARD10, STARD3, STAT1, STAT2, STAT3, STAT5A, STAT5B, STAT6, STC2, STIM1, STING1, STIP1, STK11, STK16, STK24, STK3, STK38, STK38L, STK39, STK4, STMN1, STON1, STRADA, STRAP, STUB1, STX1A, SUB1, SUDS3, SUFU, SUGP2, SUGT1, SULT4A1, SUMO1, SUMO3, SUMO4, SUN2, SUPT5H, SUPT6H, SYK, SYN1, SYN3, SYNCRIP, SYNJ2, SYT6, SYTL1, TAB1, TACC1, TACC3, TACSTD2, TAF10, TAF5L, TAGLN, TAGLN2, TAL1, TAL2, TANC1, TAOK1, TAOK3, TARDBP, TAX1BP1, TBC1D1, TBC1D10B, TBC1D22A, TBC1D4, TBCB, TBCE, TBL1XR1, TBX20, TBXA2R, TCEAL6, TCF3, TCF4, TCF7L2, TCOF1, TDP1, TDP2, TDRD1, TEAD1, TELO2, TERF1, TERF2, TERF2IP, TERT, TEX14, TFAM, TFAP2A, TFCP2, TFE3, TFG, TFPI, TFRC, TGFB1I1, TGFBR1, TGFBR2, TGM2, TH, THOC1, THOC5, THRA, THRAP3, THRB, TIA1, TICAM2, TIMM23, TIPIN, TIRAP, TK1, TLE1, TLK1, TLN1, TLR4, TLR5, TMOD1, TNF, TNKS, TNNI3, TNS3, TOB1, TOB2, TOP1, TOP2A, TOPBP1, TOPORS, TOR1AIP1, TOX, TP53, TP53BP1, TP53RK, TP63, TP73, TPD52, TPH2, TPPP, TPR, TPT1, TPX2, TRAF2, TRAF4, TRAT1, TRIM14, TRIM16, TRIM21, TRIM24, TRIM26, TRIM28, TRIM29, TRIM36, TRIO, TRIOBP, TRIP10, TRIP4, TRIP6, TRNAU1AP, TRPC3, TRPC6, TRPM4, TRPM8, TRPV1, TRPV4, TRPV5, TRPV6, TSC2, TSC22D3, TSC22D4, TSLIG2, TSN, TSNAX, TSPY1, TSPYL2, TSR1, TTC3, TTF2, TTK, TTN, TUBA1C, TUBB3, TUBG1, TUFM, TULP3, TULP4, TUT1, TUT4, TWIST1, TXN, TYMS, TYR, TYROBP, U2AF1, UBB, UBE2A, UBE2B, UBE2I, UBE2L3, UBE2N, UBE2O, UBE2R2, UBE2V1, UBE2V2, UBL4B, UBR4, UBR5, UBTD2, UBTF, UBXN1, UGT1A7, UGT2B7, UHMK1, UHRF1, UIMC1, ULK1, UNG, UPF1, UPK3A, URI1, USF1, USP10, USP15, USP28, USP34, UTP18, UTRN, VAMP3, VASP, VAV1, VAV2, VAV3, VCL, VCP, VDAC1, VDR, VHL, VIL1, VIM, VIPAS39, VPS39, VPS72, VRK1, VTN, WAS, WASF1, WASF2, WDR45B, WDR77, WEE1, WIPF1, WNK1, WNK4, WRN, WT1, WWC1, WWOX, WWP1, WWTR1, XIAP, XPA, XPO1, XPR1, XRCC1, XRCC4, XRCC5, XRCC6, YAP1, YBX1, YES1, YWHAB, YWHAE, YWHAG, YWHAH, YWHAQ, YWHAZ, YY1, ZAP70, ZBED1, ZBTB16, ZBTB18, ZBTB2, ZBTB4, ZBTB44, ZC3H11A, ZC3H18, ZC3H4, ZC3H7A, ZC3HC1, ZCCHC10, ZCCHC2, ZCCHC8, ZCRB1, ZDHHC11, ZEB2, ZFP36, ZFP36L1, ZHX1, ZIC4, ZIM2, ZMAT2, ZMYM2, ZMYM3, ZNF148, ZNF160, ZNF184, ZNF213, ZNF221, ZNF223, ZNF248, ZNF277, ZNF280D, ZNF319, ZNF32, ZNF345, ZNF346, ZNF385A, ZNF396, ZNF397, ZNF410, ZNF414, ZNF420, ZNF471, ZNF485, ZNF496, ZNF502, ZNF519, ZNF565, ZNF597, ZNF606, ZNF609, ZNF626, ZNF655, ZNF671, ZNF692, ZNF746, ZNF765, ZNF768, ZNF784, ZNF81, ZNHIT1, ZRANB2, ZSCAN18, ZSCAN5A, ZW10, ZYX

Column: oncotarget-05-3697-s001.xlsx-3DPPIN-Interaction_B_NCBI_Gene_symbol
Caption: Biotechnology Information (NCBI) [14] databases, 538 genes had official gene symbols and Entrez IDs (**Supplementary Table S1**)
Genes (1691): AANAT, AASDHPPT, ABI1, ABI2, ABL1, ABL2, ACADM, ACAP1, ACP5, ACTA1, ACTC1, ACTG1, ACTN3, ACTR2, ACVR1, ACVR1B, ACVR2A, ACVR2B, ADA, ADAM17, ADAP1, ADCYAP1R1, AFDN, AGAP1, AHR, AHSP, AKAP13, AKAP4, AKR7A3, AKT2, AKT3, AKTIP, ALX4, AMFR, ANG, ANK2, ANK3, ANKRD24, AP1B1, AP1G1, AP1M1, AP1M2, AP2M1, APAF1, APBA1, APBB1, APBB2, APBB3, APC, APLP2, APPL2, ARCN1, ARF6, ARFIP2, ARHGAP17, ARHGAP21, ARHGAP31, ARHGAP32, ARHGAP5, ARHGDIA, ARHGDIB, ARHGEF1, ARHGEF11, ARHGEF12, ARHGEF2, ARHGEF4, ARHGEF6, ARHGEF7, ARHGEF9, ARK2C, ARL1, ARL2BP, ARL4D, ARNT, ARNT2, ARPC1B, ARPC2, ARPC3, ARPC4, ARPC5L, ARR3, ARRB1, ARRB2, ARTN, ASAP1, ASAP2, ASB13, ASB16, ASB9, ASCL3, ASF1A, ASGR1, ASGR2, ASPSCR1, ATF1, ATF2, ATF3, ATF4, ATF5, ATF6, ATF7, ATG4A, ATG4B, ATP7A, ATP7B, ATXN1L, ATXN3, AURKA, AURKB, AXIN1, AXL, B2M, BACH1, BACH2, BAD, BAK1, BARD1, BATF3, BAX, BCAR1, BCAR3, BCKDHA, BCL10, BCL2A1, BCL2L1, BCL2L11, BCL2L2, BCL6, BCR, BFAR, BFSP1, BHLHE40, BID, BIRC2, BIRC3, BIRC5, BIRC6, BLK, BLM, BLNK, BMAL2, BMI1, BMP15, BMP6, BMP8B, BMPR1A, BMPR1B, BMPR2, BMX, BNIP2, BNIP3L, BOC, BOLL, BRAF, BRCA1, BRCA2, BTG1, BTK, C1QA, C1QB, C1R, C2, C3, C6, C8A, CAB39, CABLES1, CABP1, CABP2, CADM4, CALCRL, CALM3, CALML3, CAMK1, CAMK2A, CAMK2G, CAMK4, CAMKK1, CARD11, CARD16, CARD8, CASC3, CASP10, CASP2, CASP3, CASP4, CASP6, CASP7, CASP8, CASP9, CBFB, CBLB, CBLC, CBLN1, CBX1, CBX5, CCL19, CCNA1, CCNA2, CCNB2, CCNC, CCND1, CCND2, CCND3, CCNE2, CCNL2, CCNT1, CCS, CD1A, CD1B, CD1D, CD2, CD27, CD274, CD2AP, CD3E, CD4, CD40, CD46, CD48, CD63, CD74, CD79A, CD80, CD86, CD8A, CD8B, CDC25A, CDC37, CDC42, CDC42EP1, CDC42EP2, CDC42EP3, CDC42EP5, CDC6, CDC7, CDH1, CDH18, CDH2, CDK1, CDK14, CDK18, CDK2, CDK3, CDK4, CDK5R1, CDK7, CDK9, CDKN1A, CDKN1B, CDKN2C, CDKN2D, CDKN3, CDON, CDT1, CEACAM1, CEACAM6, CEBPA, CEBPB, CEBPD, CEBPE, CEBPG, CELA1, CFB, CFD, CFI, CFL1, CFL2, CFLAR, CGA, CHD3, CHEK1, CHEK2, CHM, CHML, CHMP1B, CHMP3, CHMP4B, CHN1, CHRAC1, CHRNA1, CHRNA3, CHUK, CIRBP, CISH, CLEC2D, CLK1, CLK3, CLNK, CLOCK, CLPS, CLTA, CLTB, CNKSR1, CNOT7, CNOT8, CNTFR, CNTN1, CNTN2, COL1A2, COL4A2, COL5A1, COL8A2, COPA, COPS5, CPSF6, CR2, CREB1, CREB3, CREB3L1, CREB3L3, CREB5, CREBBP, CREM, CRH, CRHR2, CRK, CRKL, CRP, CRYAB, CRYBA1, CSE1L, CSF1R, CSK, CSNK1A1, CSNK1E, CSNK1G2, CSNK2A1, CSRP3, CST3, CST7, CSTA, CTLA4, CTNNB1, CTNND1, CTRC, CTSB, CTSG, CTTN, CUL1, CUL3, CXCR4, CYBA, CYFIP1, CYFIP2, CYTH1, CYTH2, DAB1, DAG1, DAPK2, DAZL, DBNL, DBP, DCP1A, DCP1B, DCTN1, DDB1, DDIT3, DDR1, DDX24, DDX39A, DDX42, DEDD, DEDD2, DFFB, DGCR8, DGKZ, DIABLO, DIAPH2, DLD, DLG1, DLG2, DLL1, DNAJA1, DNAJA3, DNAJC13, DNAL4, DNM1, DNM2, DNMBP, DOCK1, DOCK3, DOK1, DOK2, DPY30, DPYSL2, DR1, DRAP1, DRD2, DSG1, DSTN, DTNA, DTNB, DTX3, DVL2, DYDC2, DYNC1I1, DYNC1I2, DYNLL1, DYNLT1, DZIP3, E2F1, E2F6, ECT2, EDA2R, EFNA1, EFNA2, EFNA4, EFNA5, EFNB1, EFNB2, EFNB3, EFS, EGFR, EGR1, EHMT1, EHMT2, EIF2AK1, EIF2AK2, EIF2AK4, EIF2B1, EIF2B4, EIF2S1, EIF3G, EIF4A1, EIF4E, EIF4EBP1, EIF4EBP3, EIF4G1, ELANE, ELAVL1, ELAVL2, ELAVL3, ELAVL4, ELOB, EMX1, EMX2, ENAH, ENOX1, EP300, EPAS1, EPHA1, EPHA2, EPHA3, EPHB2, EPOR, EPS8, ERBB2, ERBB3, ERBB4, ERBIN, ERCC5, ERRFI1, ESR1, ESR2, ESRRA, ESRRG, ETFB, EVPL, EWSR1, EXOC2, EXOSC4, EXOSC7, EXOSC8, EXOSC9, EXT2, EZR, F10, F11, F11R, F12, F2, F2RL2, F3, F9, FADD, FARSB, FAS, FASLG, FAU, FBN1, FBN2, FBXL2, FBXL8, FBXO2, FBXO4, FBXO44, FBXO5, FBXW11, FBXW2, FCGRT, FEN1, FER, FES, FGA, FGB, FGD6, FGF8, FGFR1, FGFR2, FGFR3, FGFR4, FGG, FGR, FHL2, FKBP1A, FKBP4, FKBP8, FLNC, FLOT2, FLT1, FLT4, FMNL2, FMR1, FN1, FNBP4, FNTB, FOSB, FOSL2, FOXH1, FSHR, FST, FTH1, FXR1, FYB1, FYN, GAB1, GAB2, GAB3, GABBR1, GABPB1, GAS7, GC, GCG, GCH1, GCN1, GDNF, GEMIN7, GFAP, GGA3, GH1, GINS4, GIP, GIT1, GMPPA, GNAI1, GNAI2, GNAI3, GNAO1, GNAQ, GNAT1, GNAZ, GNB1, GNB2, GNB4, GNB5, GNG2, GNG3, GNG4, GNG7, GPSM2, GRAP2, GRB10, GRB2, GRB7, GRIK4, GRIN2A, GRIN2B, GRIN3A, GRK2, GSK3A, GSK3B, GSN, GSPT1, GSTM2, GSTM3, GSTO1, GTF2A1L, GTF2A2, GTF2F1, GTF2F2, GTF2H1, GUCY1B1, H2BC26, H3-4, HAND1, HAND2, HBB, HCK, HCLS1, HCN1, HCRT, HDAC1, HDAC2, HDAC3, HDAC4, HDAC9, HERC2, HERC5, HERPUD1, HEXA, HFE, HGF, HGS, HIF1A, HIF1AN, HIP1R, HIRA, HLA-A, HLA-B, HLA-C, HLA-DMB, HLA-DQA1, HLA-DRA, HLA-DRB5, HLF, HNF4A, HNF4G, HNRNPA0, HNRNPA2B1, HNRNPAB, HNRNPC, HNRNPH3, HNRNPK, HNRNPL, HOPX, HOXA10, HOXA11, HOXA13, HOXA3, HOXA9, HOXB1, HOXB13, HOXC13, HOXD1, HOXD13, HOXD3, HOXD4, HOXD9, HPRT1, HRAS, HSF2, HSP90AA1, HSP90AB1, HSPB1, HSPB8, HSPD1, HSPG2, HUWE1, ICAM1, ID1, ID2, ID3, IDH3G, IFNA2, IFNAR1, IFNG, IFNGR2, IGF1, IGF1R, IGF2, IGFBP1, IGFBP2, IGFBP5, IGFBP6, IHH, IKBKB, IKBKE, IKBKG, IKZF4, IL10RA, IL10RB, IL12B, IL12RB1, IL1A, IL1B, IL1R1, IL1RN, IL2, IL20RA, IL2RG, IL4R, IL6R, IL6ST, IL7, ILF3, ILK, INCENP, ING4, INHBA, INHBB, INS, INSR, IQGAP1, IQGAP2, IRAK1, IRAK4, IRF4, IRF5, IRF7, IRF8, IRF9, IRS1, ITCH, ITGA2, ITGAL, ITGAV, ITGAX, ITGB1, ITGB3, ITGB4, ITGB5, ITGB7, ITK, ITSN1, JAG1, JAK1, JAK2, JAK3, JUN, JUNB, JUND, JUP, KCNA2, KCNA4, KCNAB1, KCNH2, KCNIP2, KCNJ15, KCNJ16, KCNJ5, KCNJ6, KCNQ3, KCTD15, KDM1A, KDR, KHDRBS2, KIF13B, KIR2DS1, KIT, KITLG, KLF4, KLHL2, KLK2, KLK3, KLKB1, KLRC1, KLRC2, KLRD1, KLRG1, KLRK1, KNG1, KPNA2, KPNB1, KRAS, KRT15, KRT19, KRT20, KRT6A, KRT8, L1CAM, LASP1, LATS1, LCK, LCP2, LDB1, LDB2, LDLR, LHX4, LIF, LIFR, LIMD1, LIMK1, LIMK2, LIMS2, LIN7A, LMNA, LMO4, LNX1, LONRF1, LPXN, LRP1, LRP2, LRPAP1, LSM1, LSM10, LSM2, LSM3, LSM5, LSM6, LSM7, LTA, LTBR, LTN1, LUM, LXN, LY86, LYN, MAD2L1, MAFB, MAFK, MAGI2, MAGI3, MAGOH, MAGOHB, MAML1, MAP2K1, MAP2K2, MAP2K3, MAP2K4, MAP2K5, MAP2K6, MAP2K7, MAP3K10, MAP3K12, MAP3K14, MAP3K20, MAP3K3, MAP3K6, MAP3K7, MAP3K8, MAP4K1, MAP4K4, MAP4K5, MAPK14, MAPK3, MAPK6, MAPK8IP1, MAPK8IP2, MAPKAPK5, MAPRE2, MARCHF10, MARCHF3, MARCHF5, MARCHF7, MARK3, MASP1, MAST1, MAST2, MATK, MAX, MCL1, MCM2, MCM4, MCM5, MCM6, MCM7, MDM2, MDM4, MED7, MEF2A, MEF2B, MEIS1, MEP1B, MERTK, MET, METTL1, MGST1, MID2, MIF4GD, MKI67, MKNK2, MKRN1, MKRN3, MLH3, MLX, MLXIPL, MMP1, MMP14, MMP2, MMP25, MMP3, MNT, MOK, MRAS, MSH2, MSH4, MSH6, MST1R, MSX2, MTOR, MTPN, MTREX, MTTP, MXD1, MXD3, MXD4, MYB, MYD88, MYL9, MYLK, MYO15A, MYOD1, MYOG, NAA38, NAE1, NANOG, NBN, NCBP2, NCF2, NCF4, NCK1, NCK2, NCKIPSD, NCOA1, NCOA2, NCOA3, NCOR2, NECTIN2, NEDD4, NEDD4L, NEDD8, NEDD9, NEFL, NEK2, NEK6, NEK8, NFASC, NFATC2, NFE2, NFE2L1, NFE2L2, NFE2L3, NFIL3, NFKB1, NFKB2, NFKBIA, NFKBIB, NFKBIE, NFKBIZ, NFYC, NGFR, NHERF1, NID1, NINL, NKIRAS1, NLGN1, NLGN3, NLRC4, NLRP1, NME1, NME4, NME5, NOD1, NOD2, NOG, NOS1, NOTCH1, NOTCH3, NOVA1, NOXO1, NPAS2, NPHS1, NPR1, NPR3, NR0B1, NR0B2, NR1D1, NR1H2, NR1H4, NR1I2, NR1I3, NR2C2, NR2E3, NR2F2, NR3C1, NR4A1, NR5A1, NR5A2, NRAS, NRBP1, NRCAM, NSMCE1, NTF3, NTF4, NTRK1, NTRK2, NTRK3, NUAK2, NUDT5, NUF2, NUP107, NUTF2, NXF1, NXT1, NXT2, OBSCN, OPHN1, ORC4, OSBPL5, OSMR, OSTF1, PABPC1, PACSIN2, PAEP, PAFAH1B2, PAIP2, PAK1, PAK2, PAK3, PAK4, PAK5, PAK6, PARD6A, PARD6B, PARD6G, PARP1, PARVA, PARVB, PAX5, PBK, PBX1, PCBD1, PCBP1, PCBP4, PCGF1, PCGF2, PCGF6, PCNA, PDC, PDCL, PDGFRA, PDGFRB, PDHA1, PDLIM7, PDPK1, PEA15, PEF1, PER2, PEX10, PEX13, PEX6, PF4, PFN1, PFN2, PGF, PGR, PHC2, PHETA1, PIDD1, PIK3C2B, PIK3CA, PIK3CB, PIK3CD, PIK3CG, PIK3R1, PIK3R2, PIK3R3, PIP, PITX1, PJA1, PJA2, PKIA, PKN2, PKNOX1, PLAA, PLAT, PLAU, PLCG1, PLD1, PLEK, PLEKHA5, PLEKHA6, PLG, PLK1, PLN, PLXNA2, PLXNB1, PMS2, POLA1, POLD2, POLDIP3, POLH, POLI, POLK, POLR1C, POLR2A, POLR2G, POLR2J, POLR2L, POMK, POU2AF1, POU2F1, PPARA, PPARD, PPIA, PPIH, PPP1CC, PPP1R12A, PPP1R9A, PPP1R9B, PPP2CA, PPP2R1A, PPP2R1B, PPP2R5D, PPP2R5E, PPP3R1, PPP4C, PRDX1, PRICKLE3, PRKACA, PRKAR1A, PRKAR1B, PRKAR2A, PRKCA, PRKCB, PRKCD, PRKCE, PRKCI, PRKCQ, PRKCZ, PRKD1, PRKD2, PRKN, PRKX, PRLR, PROC, PRPF31, PRSS3, PSG9, PSMA2, PSMA3, PSMA4, PSMA5, PSMA6, PSMA7, PSMB2, PSMB3, PSMB5, PSMB7, PSMC4, PSMC6, PSME1, PSPC1, PTBP2, PTF1A, PTH, PTHLH, PTK2, PTK2B, PTK6, PTPN1, PTPN11, PTPN12, PTPN13, PTPN18, PTPN2, PTPN21, PTPN22, PTPN23, PTPN3, PTPN4, PTPN6, PTPRA, PTPRB, PTPRC, PTPRE, PTPRG, PTPRJ, PTPRN2, PTPRO, PTPRZ1, PXN, PYCARD, QKI, RAB11FIP1, RAB11FIP2, RAB11FIP3, RAB11FIP5, RAB13, RAB17, RAB2A, RAB31, RAB33B, RAB37, RAB3A, RAB3B, RAB3D, RAB3IL1, RAB3IP, RAB4A, RAB5A, RAB5C, RABEP1, RABGAP1, RABGEF1, RAC1, RAC2, RAD1, RAD18, RAD23A, RAD23B, RAD51B, RAD51C, RAD9A, RAF1, RALBP1, RALGDS, RALYL, RAN, RANBP1, RAP1A, RAP1GAP, RAP2B, RAPGEF4, RAPGEF5, RAPGEF6, RARB, RARG, RASGRP3, RASL11B, RASL12, RASSF1, RB1, RBBP5, RBBP7, RBCK1, RBFOX1, RBM15, RBM4B, RBM7, RBPJ, RBPMS, RELA, REN, RET, RFC1, RFC2, RFC3, RFC5, RFWD3, RGL2, RGL4, RGS10, RGS16, RGS18, RGS2, RGS20, RGS6, RHEB, RHEBL1, RHOA, RHOC, RHOG, RHOH, RHOQ, RILP, RIMS1, RIMS2, RIN1, RIPK1, RIPK2, RIPK3, RLIM, RNASE1, RND3, RNF10, RNF103, RNF11, RNF111, RNF114, RNF115, RNF122, RNF125, RNF13, RNF130, RNF133, RNF139, RNF150, RNF152, RNF166, RNF167, RNF185, RNF2, RNF32, RNF38, RNF4, RNF5, RNF6, RNF8, ROCK1, ROCK2, ROM1, RORA, ROS1, RPA1, RPA2, RPP14, RPS6KA1, RPS6KA2, RPS6KA3, RPS6KA5, RPS6KB1, RPSA, RRAD, RRAGA, RRAS, RRM1, RRM2, RTKN, RTKN2, RUNX1, RUVBL2, RXRA, RXRB, RXRG, S100A11, S100A13, S100A14, S100A4, S100A6, S100A9, S100B, S100P, SAFB, SASH1, SAT1, SAT2, SBF1, SCAND1, SCT, SEC13, SEC23A, SEC23B, SEMA4D, SEPTIN1, SEPTIN5, SEPTIN6, SEPTIN8, SEPTIN9, SERPINA1, SERPINA10, SERPINA4, SERPINB1, SERPINB2, SERPINB6, SERPINF2, SERPING1, SERPINI1, SF3A1, SF3B4, SFMBT1, SFPQ, SGK3, SH2B2, SH2B3, SH2D1A, SH2D1B, SH2D2A, SH2D3A, SH2D3C, SH3BP2, SH3BP4, SH3D19, SH3GL1, SH3GL2, SH3GL3, SH3GLB1, SH3RF2, SHANK1, SHANK2, SHB, SHC1, SHC2, SHOC2, SIAH1, SIRPA, SKP1, SLA, SMAD1, SMAD2, SMAD3, SMAD4, SMAD5, SMAD9, SMARCA4, SMC1A, SMC1B, SMC3, SMURF2, SNAP23, SNAP29, SNF8, SNIP1, SNRNP35, SNRPA, SNRPD1, SNRPD2, SNRPD3, SNRPE, SNRPF, SNRPG, SNTA1, SNX1, SNX2, SNX9, SOCS1, SOCS2, SOCS3, SOCS4, SORBS2, SORBS3, SOS1, SOS2, SPARC, SPC24, SPINT1, SPTAN1, SPTB, SPTBN1, SPTBN2, SPTBN4, SRC, SREK1, SRF, SRP14, SRP54, SRPK1, SRPK2, SRSF1, SRSF10, SRSF2, SRSF3, SRSF5, SRSF6, SRSF7, SSU72, ST13, ST14, STAM, STAM2, STAT1, STAT2, STAT3, STAT4, STAT5A, STAT5B, STAT6, STAU1, STK11, STK16, STK39, STK4, STRN4, STX11, STX1A, STX3, STX4, STX5, STX6, STX8, SULT2B1, SUMO1, SUMO3, SUPT4H1, SUPT6H, SUV39H1, SYK, SYNCRIP, TAF13, TAF4, TAF9, TAL1, TAL2, TAOK1, TAP2, TARBP2, TBC1D17, TBP, TCF12, TCF3, TCF4, TCF7L1, TCF7L2, TCP1, TDG, TEC, TEF, TEK, TES, TFDP1, TFDP2, TFEC, TFG, TFRC, TGFB2, TGFBR1, TGFBR2, TGFBR3, THRA, THRB, TIAM2, TIE1, TIMM9, TIMP2, TIMP3, TIRAP, TJP1, TJP2, TLK1, TLN1, TLR4, TLX2, TLX3, TMED10, TMSB4X, TNF, TNFRSF10C, TNFRSF11B, TNFRSF13B, TNFRSF13C, TNFRSF17, TNFRSF1B, TNFRSF9, TNFSF10, TNFSF14, TNFSF4, TNIK, TNK2, TNKS, TNNC1, TNNT1, TNNT2, TNNT3, TNPO1, TNS2, TNS3, TNS4, TOB1, TOPORS, TP53, TP53BP2, TP63, TP73, TPM1, TPM3, TRA2B, TRADD, TRAF2, TRAF3, TRAF6, TRAIP, TRAPPC3, TRAPPC6A, TRIM15, TRIM17, TRIM2, TRIM25, TRIM26, TRIM27, TRIM28, TRIM31, TRIM32, TRIM34, TRIM36, TRIM39, TRIM41, TRIM5, TRIM54, TRIM55, TRIM56, TRIM63, TRIM68, TRIM72, TRIM8, TRIO, TRIP6, TSN, TTK, TTR, TULP4, TXK, TXN, TYK2, U2AF1, U2AF2, UBA1, UBA2, UBA7, UBC, UBE2A, UBE2C, UBE2D1, UBE2D2, UBE2D3, UBE2D4, UBE2E1, UBE2E2, UBE2E3, UBE2F, UBE2G1, UBE2G2, UBE2I, UBE2J1, UBE2J2, UBE2K, UBE2L3, UBE2L6, UBE2M, UBE2N, UBE2O, UBE2R2, UBE2S, UBE2T, UBE2U, UBE2V1, UBE2V2, UBE2W, UBE2Z, UBE3A, UBE4A, UBL7, UBOX5, UBQLN1, UBQLN4, UBR5, UCN, UCN3, UHRF2, UNC119, UNC13B, UPF1, UPF3B, UQCRC1, USF2, USH1C, USP18, USP5, USP6, USP7, USP8, UTRN, VAMP7, VAMP8, VASP, VAV1, VAV2, VAV3, VCL, VCP, VDR, VEGFC, VEPH1, VHL, VIL1, VIM, VIP, VIPR2, VPS25, VPS28, VPS36, VPS37A, VPS4A, VRK2, VRK3, VSIG4, VTI1B, VTN, VWF, WAS, WASF2, WNK2, WWP1, XIAP, XPOT, XRCC2, XRCC4, XRCC6, YWHAE, YY1, ZAP70, ZBTB1, ZBTB16, ZBTB8A, ZNF165, ZNF202, ZNF205, ZNF232, ZNF24, ZNF250, ZNF263, ZNF273, ZNF276, ZNF397, ZNF496, ZNF519, ZNRF1, ZNRF2, ZNRF3, ZNRF4, ZSCAN16
